Gene lists read by software from the paper's tables and supplementary files (Rummagene). Names were converted to human gene symbols, whatever the organism studied; row order is not kept.

Genes (22): NRXN2 BSN SYNPO2 VAMP5 SYNJ1 IGF2 STX1A TTBK1 NRGN SYN1 CPLX2 GRIN2A SNAP91 RIMS3 EPHA1 SYNGR3 VAMP2 CPLX1 SYP NSMF SNAP47 MAP1A
Column: fnagi-13-705989.nxml--Gene_symbol
Caption: for many synaptic proteins were among targets that may be regulated by this miRNA (**Table 2**)  Possible target genes of miR-342-5p found in miRDB and TargetScan databases that are associated with AD or synaptic plasticityBACE 1TTBK1MAP1AEFNA2 and A5EFNA3 and B1-B3EPHA8, A10, and B4EPHA1SYNGPA1IGF2SYPSYNPO2SNAP91SNAP47NSMFSV2A and 2CNRGNSTX1VAMP2VAMP5SYT2, 5–7, 9, 11, and 17SYNGR3SYNJ1SYN1RIMS3BSNGRIN2ANRXN2CPLX1CPLX2

Paper: PMC8421031
